Source: Rummagene, which extracts columns of genes from supplementary tables. Genes are given as human symbols even where the study used another organism, and not in the table's order.

Genes (67): ACVR1B, ACVR2A, APC, ARID1A, ARID2, ATM, BCORL1, BRAF, BRCA1, BRCA2, CALD1, CAMK2B, CDKN2A, EGF, EGFR, ERBB2, ERBB3, ERBB4, FBXW7, GATA6, GLI3, GNAS, HUWE1, KDM6A, KMT2C, KMT2D, KRAS, MAP2K4, MAP2K7, MAPT, MARK2, MSH2, MYC, MYCBP2, NF2, NRG1, PALB2, PBRM1, PIK3CA, PIK3CG, PIK3R5, PLCG2, PLXNB2, PMS2, PREX2, PRKCG, PRSS1, RBM10, RBM6, RNF43, ROBO1, ROBO2, RPS6KA2, SETD2, SF3A1, SF3B1, SLIT2, SMAD3, SMAD4, SMARCA2, SMARCA4, TGFBR1, TGFBR2, TLE4, TP53, TP53BP2, U2AF1
Column: mmc3.xlsx-S5-Gene_refGene

Genes (98): ACVR1B, ACVR2A, AKT1, APC, ARID1A, ARID1B, ARID2, ATM, BCORL1, BRAF, BRCA1, BRCA2, CALD1, CAMK2B, CASP8, CCND2, CCNE1, CD274, CDH1, CDK6, CDKN2A, CDKN2B, EGF, EGFR, ERBB2, ERBB3, ERBB4, FBXW7, FGFR1, FGFR2, FGFR3, GATA6, GLI3, GNAS, HUWE1, JAK2, KDM6A, KIT, KMT2A, KMT2C, KMT2D, KRAS, MAP2K4, MAP2K7, MARK2, MET, MIB1, MLH1, MSH2, MYB, MYC, MYCBP2, NCOR1, NF2, NOTCH1, NRG1, PALB2, PBRM1, PDCD1, PDCD1LG2, PDGFRA, PIK3CA, PIK3CG, PIK3R1, PIK3R3, PIK3R5, PLCG2, PLXNB2, PMS2, PREX2, PRKCG, PRSS1, PTEN, RB1, RBM10, RBM6, RNF43, ROBO1, ROBO2, RPA1, RPS6KA2, SETD2, SF3A1, SF3B1, SLIT2, SMAD3, SMAD4, SMARCA2, SMARCA4, SMARCB1, SOX9, STK11, TGFBR1, TGFBR2, TLE4, TP53, TP53BP2, U2AF1
Column: mmc3.xlsx-S6-symbol

Paper: PMC8054140
